Gene lists read by software from the paper's tables and supplementary files (Rummagene). Names were converted to human gene symbols, whatever the organism studied; row order is not kept.

Genes (9): ACTB, BECN1, GAPDH, GBA1, HEXA, LAMP1, SQSTM1, TFEB, UVRAG
Column: pone.0120819.s005.docx-0-Gene
Caption: RT-PCR analyses was conducted as previously described [35] using the primers reported in the **S1 Table**  Primer Sequences Used in Quantitative RT-PCR.(DOCX)  Click here for additional data file

Paper: PMC4366176
